Paper: PMC8842757
Source: Rummagene, which extracts columns of genes from supplementary tables. Genes are given as human symbols even where the study used another organism, and not in the table's order.

Column: jnd-9-jnd210652.nxml--Autosomal_Recessive
Caption: (n = 4) and mitochondrial (n = 1) disorders constituted the remaining disorders identified (**Table 1**)  List of hereditary NMDs identified in this study, distributed by modes of inheritanceLGMDR5LGMDR6LGMDR10LGMDR23MDCLMDDGB6MDDGC1MDDGC5MTPDNEM2RSMD1SMA1SMA2SMA3UCMD1NBIA2ACMTDIECCDTAM1MD1EDMD4*
Genes (18): SGCB SGCA TBK1 IGHMBP2 PRX GJB1 DMD CAPN3 PMP22 SH3TC2 DYSF MTM1 FGD4 GDAP1 PLEKHG5 SOD1 VAMP1 SBF1

Column: jnd-9-jnd210652.nxml--Unnamed_1
Genes (16): INF2 LY86 SMN1 SYNE1 HADHB PLA2G6 SELENON TTN POMT1 RUNX2 ADAM28 SGCD SGCG LARGE1 FKRP STIM1

Column: jnd-9-jnd210652.nxml--Associated_Gene_or_Genomic_Region_MIM
Genes (45): GAA VRK1 COL6A2 SH3TC2 SLC52A2 PLEKHG5 GDAP1 DMPK MME SGCG SOD1 STIM1 LARGE1 CAPN3 HADHA INF2 VAMP1 FKRP BAG3 SGCD MTM1 DNAJB2 TTN DYSF PDXK PLA2G6 GJB1 MTMR4 COL6A1 POMT1 LMNA TBK1 COL6A3 DMD SGCA SGCB RYR1 PMP22 LAMA2 SYNE1 SELENON SBF1 NEB PRX IGHMBP2
